Gene lists read by software from the paper's tables and supplementary files (Rummagene). Names were converted to human gene symbols, whatever the organism studied; row order is not kept.

Genes (22): RIN3 SLC28A1 SLC28A3 ABCC2 RAC2 CBR3 GSTM1 MLH1 GPX3 ABCC5 ERBB2 ABCC10 CBR1 PLCE1 ABCC9 RARG SPG7 NOS3 GSTP1 ABCB4 MYH7 HAS3
Column: main.nxml-Table_1-Group

Genes (37): GSTM1 CAT HAS3 WDR4 CELF4 GAPDH RAC2 ABCC9 POR CYP2J2 SLC22A17 PLCE1 SPG7 MYH7 MLH1 CYBA SP4 ABCB4 CBR1 ERBB2 SLC28A1 RIN3 ABCC2 SLC28A3 COL1A2 CBR3 ACTB NOS3 HNMT RARG HFE GPX3 ABCC5 PRDM2 ATP2B1 GSTP1 ABCC10
Column: mmc1.pdf-17-Unnamed_0

Genes (12): COL1A2 GSTP1 RAC2 CBR3 SLC28A3 ABCC2 POR CYBA ZNF521 MLH1 RIN3 WDR4
Column: mmc1.pdf-18-Unnamed_8

Genes (83): NCF4 SLC10A2 AGT POR ADCY2 SLC15A1 ERCC2 ZNF521 RAC2 CYP4F11 PLCE1 RIN3 NQO1 GSTT1 CYP3A4 FMO3 AGTR1 SLC28A3 SLCO4C1 NFKB1 SOD2 NR1I2 SLC22A2 UGT1A6 SLC13A3 SLC28A1 CBR3 COL1A2 AKR1A1 MLH1 SLCO6A1 FMO2 SPG7 CYP3A5 CAT ATP2B1 CELF4 WDR4 ABCC1 ACE ABCC10 SERPINA6 SLC22A7 GSTM1 ADH7 PRDM2 ABCC2 SLC22A16 MYH7 GSTP1 RARG GSTM3 CYP2C19 XDH AKR7A2 HNMT CYP1A2 ABCB11 ABCG2 ABCB1 NOS3 TP53 CYP2J2 AKR1C4 CYP11B2 HAS3 SULT2B1 FCGR3A HFE SLC22A17 ABCB4 ABCC5 ABCA1 GSTA1 FCGR2A NR3C1 URI1 ADRB2 ABCC9 SP4 CBR1 CYBA GSTA2
Column: mmc2.xlsx-TABLE-Gene

Genes (7): TRPC4AP FOXC1 CSPG4 SPRED3 MICB ZNF703 MICA
Column: mmc3.xlsx-ABCB4-Gene

Genes (7): CXXC5 ITIH6 ATP4A TNFSF13B IGFBPL1 TECPR2 SLC22A10
Column: mmc3.xlsx-ABCC2-Gene

Genes (5): OR51S1 KIAA1217 CCDC87 MGAT4A ZFYVE1
Column: mmc3.xlsx-ABCC5-Gene

Genes (6): MBD5 KIAA1549L SRL NUGGC USP54 NT5C3B
Column: mmc3.xlsx-ABCC9-Gene

Genes (20): CTNND2 LSR C2CD4C NR2C2 BZW1 FAM163A KRTAP13-1 KCNIP2 GNA11 COL27A1 IL6R ANPEP KRTAP13-2 LARP4B PIP5K1B GIGYF1 UTRN KRTAP13-4 XIRP1 XKR8
Column: mmc3.xlsx-CAT-Gene

Genes (6): PAWR PCNX2 EMILIN2 ART1 PFKP PIP4K2A
Column: mmc3.xlsx-CBR3-Gene

Genes (15): PLXNC1 HID1 ARID5A SACK1G LRRC8A BHLHA9 TUBGCP5 GIPC3 PLCB2 RBSN AGAP2 GPRC5A PITPNM1 LYPD1 CCDC88C
Column: mmc3.xlsx-ERCC2-Gene

Genes (8): TIA1 TRHDE USP19 DNAJC6 SLC29A4 PRDM16 PARG ZBTB3
Column: mmc3.xlsx-HFE-Gene

Genes (9): SLC13A4 TAS2R38 AARS1 SPATS2L MEFV KRTAP5-6 MTNAP1 TAPBPL TCF3
Column: mmc3.xlsx-HNMT-Gene

Genes (6): SACM1L URB1 FOXP4 GSK3A CDCP1 FBLN1
Column: mmc3.xlsx-NOS3-Gene

Genes (7): PYGO1 ADRA2B ABCB5 NTM LTBP2 NRTN JPH2
Column: mmc3.xlsx-POR-Gene

Genes (9): PRELID3A HGS CTXN1 MACIR SUGP2 GORASP2 NUAK1 TRIM2 LINGO3
Column: mmc3.xlsx-RAC2-Gene

Genes (9): LAMB2 SLC37A4 SHANK2 SERPINA2 TMEM139 BRME1 PCDH1 PDE6G TECTA
Column: mmc3.xlsx-RARG-Gene

Genes (7): GALNT15 ACACB SBNO2 STXBP5 LGI4 CTBP1 RHBDF1
Column: mmc3.xlsx-SLC22A17-Gene

Genes (21): TOX3 TSNARE1 SMO RAD23B MEX3A TMEM160 DLGAP3 BAHCC1 EXOSC3 SLC9A3 MRPL55 GDF6 KPTN FAM20C FLRT1 NBEAL2 USP51 MRPS26 EYA2 PRIM2 AP5Z1
Column: mmc3.xlsx-SPG7-Gene

Genes (6): CHST11 TRIM42 ATG16L2 RBM12B SRCAP PPP1R1B
Column: mmc3.xlsx-WDR4-Gene

Genes (6): KDM3B TBC1D2 CRHR2 PCLO RASD2 CUX2
Column: mmc3.xlsx-ZNF521-Gene

Genes (11): LRFN4 ZNF544 BCR LRRFIP2 VWA5B1 CYP26B1 GRHPR DCAF5 TNR FAM78A PGC
Column: mmc3.xlsx-CYP2J2-Gene

Genes (5): UBAP1 UBAC1 XPO5 YAP1 SORT1
Column: mmc3.xlsx-PLCE1-Gene

Paper: PMC10950437
